Paper: PMC10927894
Gene lists read by software from the paper's tables and supplementary files (Rummagene). Names were converted to human gene symbols, whatever the organism studied; row order is not kept.

Column: 10493_2023_875_MOESM2_ESM.xlsx-Table_S12-Unnamed_6
Genes (217): VPS28, PTEN, ITGB3, CRK, WASHC1, SLC38A9, GIT2, PKN1, SGK2, AP2S1, RNF41, ARSB, FGF21, VPS26A, CCND2, CTSO, PDCD6IP, WASL, SPG21, EPS15, SLC7A5, SUMF1, CREB1, CDK6, CHMP4A, ARF4, INSR, PDGFRA, CLTB, GSK3B, CLTC, PDGFA, CRTC2, CXCR4, PRKCI, CD63, ARPC5, VPS29, STAMBP, RAC1, CXCR2, CTSD, SCARB2, CTSB, CDKN1A, CTNNB1, LIPA, MTOR, AP2M1, CTSF, ACP2, XYLT2, RHEB, CHMP5, MDM2, RXRA, GNPTG, ACTR2, CAPZB, ITGA4, CHMP7, GBF1, CTSS, GALNS, CTNS, ARPC3, NTRK2, CANX, CTSC, IRS1, TSG101, SH3GLB1, GNB5, ILK, PXN, NPC1, HSP90AA1, NAGLU, MLST8, ZFYVE9, MANBA, SGK3, ARFGAP1, GAA, STAM, SEC61G, ACTR3, MRC1, NOS1, EIF4E, EGFR, VPS45, PLA2G15, AMPH, CREB5, CTSL, AP1G1, RAB11B, RHOA, EHD1, LPAR6, PKN2, MAN2B1, RAB10, ARPC4, BCL2L1, MAP2K1, WASHC5, PIKFYVE, LAMB4, WDR7, HGSNAT, AGA, ITGB2, GNG13, YWHAE, RBSN, PRLR, PRKAA2, NPC2, NAGA, CDC37, GNB1, USP8, CHMP1A, VTA1, RAB7A, DNASE2, FGFR2, ITGA5, GLB1, PSD, ATF6B, CALR, CLN3, FGFR1, STK11, WWP1, PRKCA, ITGAM, CTSK, CHMP2B, CHMP6, PDPK1, TGFBR1, RAB35, HGS, FGFR3, KRAS, AKT1, CDC42, FUCA1, GUSB, GRB2, IDS, RAB8A, VPS36, SEC13, CTSA, INS, SMPD1, C3, IGF2R, FOXO3, LAMC1, CBL, ITGB1, DNMBP, PTK2, MET, TSC1, AP1B1, GNPTAB, NGFR, VCL, IKBKB, SRC, NCOA7, STX18, SLC17A5, CSF3R, STX12, VPS4A, PHLPP1, CCNE1, FN1, SEC61A1, VAMP3, LAMB2, SEC61B, PIK3C3, MYB, ARF6, WASHC4, SCARB1, LITAF, PARD3, JAK2, HSP90AB1, GBA1, CHRM2, TUBB, IST1, TSC2, FOLR1, FLT1, MAP9, GM2A, ARF1, ARPC2, ATF4, CREB3, PSAP, VPS35, WASHC3, VPS25, RAB5B
